Paper: PMC5342599
Gene lists read by software from the paper's tables and supplementary files (Rummagene). Names were converted to human gene symbols, whatever the organism studied; row order is not kept.

Column: oncotarget-07-70936.nxml--Gene
Caption: described previously [46]. The primer sequences used for this study are described in Table **1**  Primer sequences used for real-time PCR analysisIGF1IGF2IGF1RIGFBP3ACTB
Genes (5): ACTB IGF1 IGF1R IGF2 IGFBP3
